Source: Rummagene, which extracts columns of genes from supplementary tables. Genes are given as human symbols even where the study used another organism, and not in the table's order.

Genes (1161): AARS1, AASDHPPT, AATF, ABCA13, ABCF1, ABCF2, ABLIM1, ACACA, ACBD3, ACIN1, ACTR2, ADAR, ADD1, ADD3, ADNP, AFDN, AFF4, AFG3L2, AGFG1, AGK, AHCTF1, AHNAK, AHSA1, AIFM1, AKAP1, AKAP17A, AKAP8, AKAP8L, ALDH18A1, ALKBH2, ALKBH5, ALYREF, AMOT, AMOTL1, ANAPC7, ANK3, ANLN, ANXA1, ANXA6, ANXA7, AP3B1, AP3D1, APBB1, API5, ARCN1, ARFGAP2, ARG1, ARHGEF2, ARID1A, ARID1B, ARID3A, ARID3B, ARNT, ASNS, ATF7, ATP1A1, ATP2A2, ATP5F1A, ATP5F1B, ATP5F1C, ATP5PB, ATP5PO, ATP6V1A, ATXN2, ATXN2L, AURKB, AZGP1, BAG3, BAG4, BARD1, BAZ1A, BAZ1B, BBX, BCLAF1, BCOR, BCORL1, BLM, BOP1, BPNT1, BRD2, BRD3, BRD4, BRD7, BRD8, BUB3, BUD13, C19orf47, C1orf35, C9orf78, CACTIN, CACYBP, CALD1, CAND1, CANX, CAPRIN1, CARM1, CBLL1, CBS, CBX4, CBX8, CC2D1A, CCAR1, CCAR2, CCDC137, CCDC174, CCDC47, CCDC59, CCNB1, CCNT1, CCT2, CCT3, CCT4, CCT5, CCT7, CCT8, CD2AP, CDC40, CDC5L, CDC73, CDCA5, CDCA8, CDK12, CDKN2AIP, CDV3, CDYL, CEBPZ, CECR2, CENPB, CENPC, CEP128, CEP170, CEP55, CFDP1, CHAF1B, CHAMP1, CHD1, CHD1L, CHD2, CHD4, CHD7, CHD8, CHEK1, CHERP, CHMP4B, CHORDC1, CHTOP, CIAPIN1, CIZ1, CKAP2, CKAP4, CLASRP, CLINT1, CLP1, CLPB, CLPX, CLTC, CMAS, CMTR1, CNN3, COIL, COPB1, COPB2, CORO1B, CORO1C, CPEB4, CPNE3, CPNE8, CPSF2, CPSF3, CPSF4, CPSF6, CPSF7, CREB5, CRTC3, CSDE1, CSK, CSNK2A2, CSTF1, CSTF2, CTBP1, CTBP2, CTNNA1, CTNNB1, CTNND1, CTPS1, CTTN, CUL4B, CUX1, CWC22, CWC27, CWF19L1, CWF19L2, CXXC1, DACH1, DARS1, DAZAP1, DBN1, DBNL, DBR1, DCAF13, DCAF7, DCD, DCP1A, DDOST, DDX1, DDX10, DDX17, DDX18, DDX21, DDX39B, DDX41, DDX42, DDX46, DDX47, DDX5, DDX50, DDX51, DDX52, DDX6, DEK, DHX15, DHX16, DHX30, DHX33, DHX34, DHX36, DHX38, DHX8, DHX9, DIDO1, DIMT1, DIS3, DLGAP5, DLST, DLX6, DNAJA1, DNAJA2, DNAJA3, DNAJB1, DNAJC17, DNAJC8, DNM2, DNMT1, DNTTIP2, DPYSL2, DPYSL3, DSC1, DSG1, DSG2, DSP, DUSP11, DVL2, EBNA1BP2, ECT2, EDC3, EDC4, EED, EEF1G, EEF2, EFHD2, EFTUD2, EGLN1, EHD4, EHMT1, EHMT2, EIF2A, EIF2AK2, EIF2S2, EIF3B, EIF3D, EIF3E, EIF4A1, EIF4A3, EIF4B, EIF4G1, EIF4G2, EIF4H, EIF5, EIF5B, ELAC2, ELAVL1, ELOA, EMD, EMG1, ENO1, EPB41, EPB41L2, EPB41L3, EPHA4, EPRS1, EPS15L1, EPS8, ERBIN, ERC1, ERCC6L, ESF1, ESS2, ETF1, EXOSC10, EYA3, EYA4, EZR, FAF2, FAM120B, FAM169A, FAM50A, FARSA, FARSB, FASN, FBL, FBLL1, FBRS, FEN1, FERMT2, FHL1, FIP1L1, FKBP3, FKBP4, FLII, FLNA, FMR1, FNBP1L, FNBP4, FOXC1, FOXK1, FOXK2, FRA10AC1, FRG1, FSAF1, FTSJ3, FUBP1, FUBP3, FUS, FXR1, FXR2, FYTTD1, G3BP1, G3BP2, GALK1, GANAB, GAPDH, GAPVD1, GART, GATA4, GATA6, GATAD2A, GATAD2B, GFM1, GGA1, GIGYF2, GLE1, GLYR1, GMPS, GNL2, GNL3, GOLGA2, GOPC, GPALPP1, GPATCH4, GPKOW, GRSF1, GRWD1, GSPT1, GTF2B, GTF2E1, GTF2F1, GTF2F2, GTF2I, GTF3C2, GTF3C3, GTPBP1, GTPBP2, GTPBP4, GTSE1, H1-10, H4C1, HBS1L, HCFC1, HDAC2, HDGF, HDGFL2, HDLBP, HELLS, HELZ, HEXIM1, HGS, HK2, HLTF, HMCES, HMGB1, HMGB2, HMGB3, HMGN5, HMMR, HNRNPA0, HNRNPA2B1, HNRNPA3, HNRNPAB, HNRNPD, HNRNPDL, HNRNPF, HNRNPH1, HNRNPH2, HNRNPH3, HNRNPK, HNRNPL, HNRNPM, HNRNPR, HNRNPU, HNRNPUL1, HOXA5, HOXB9, HP1BP3, HSP90AA1, HSPA4, HSPA5, HSPA8, HSPA9, HSPD1, HSPH1, HTATSF1, IARS2, IGBP1, IGF2BP1, IGF2BP3, IK, ILF2, ILF3, IMMT, IMPDH2, INA, INCENP, INTS10, INTS13, IQGAP1, IRS4, IST1, ITCH, IWS1, JUN, JUP, KDM1A, KDM2B, KDM3B, KDM4A, KHDC4, KHDRBS1, KHDRBS3, KHSRP, KIF18B, KIF22, KIF23, KIF2C, KIF4A, KIF5B, KIFC1, KIN, KMT2A, KNOP1, KPNA1, KPNA2, KPNA3, KPNA4, KPNB1, KPRP, KRI1, KRT18, LARP1, LARP4, LARP7, LAS1L, LASP1, LDHB, LEMD3, LENG8, LIG3, LIMA1, LIMD1, LIN54, LMNA, LMNB1, LMNB2, LMO7, LPP, LRRFIP1, LRWD1, LSG1, LSM14B, LUC7L, LUC7L3, LUZP1, MACROH2A1, MAGED2, MAP1B, MAP4, MAP4K4, MAP7D3, MAPRE1, MAPRE2, MARCKS, MAZ, MBD2, MCCC1, MCCC2, MCM10, MCM2, MCM3, MCM4, MCM5, MCM6, MCM7, MDC1, MECP2, MEN1, MEPCE, MEX3A, MFAP1, MGA, MKI67, MKRN2, MLLT1, MORC4, MPG, MPHOSPH10, MPHOSPH8, MPP1, MRE11, MRPL38, MRPS22, MRPS9, MSH2, MSH6, MSI1, MSL1, MSTO1, MTA1, MTA2, MTDH, MTF2, MTHFD1, MYBL2, MYEF2, MYO5B, MYO6, MYSM1, NACC1, NAP1L4, NARS1, NASP, NBN, NCBP1, NCBP3, NCK1, NCK2, NCOA5, NCOR1, NDUFA10, NDUFAF7, NDUFS2, NEDD1, NEFL, NEFM, NEK9, NELFA, NELFE, NF2, NFIA, NFIB, NIFK, NIPBL, NKRF, NKX2-5, NME7, NOB1, NOL10, NOL6, NOL7, NOL8, NOLC1, NONO, NOP14, NOP2, NOP56, NOP58, NOSIP, NPM1, NR2C2, NRAP, NSA2, NSD2, NSD3, NSF, NSFL1C, NSUN2, NT5DC1, NTPCR, NUB1, NUCLEOLIN, NUDC, NUDCD3, NUDT16L1, NUDT21, NUFIP2, NUMA1, NUP107, NUP133, NUP153, NUP155, NUP160, NUP210, NUP214, NUP35, NUP42, NUP50, NUP54, NUP62, NUP85, NUP88, NUP93, NUP98, NUSAP1, NVL, NXF1, OCRL, OGT, ORC2, OXSM, PABPC1, PABPC4, PABPN1, PAF1, PAICS, PAIP1, PAK2, PAK4, PALM2AKAP2, PALS1, PAPOLG, PARD3, PARG, PARN, PARP1, PAXBP1, PBK, PBRM1, PC, PCBP1, PCBP2, PCCA, PCCB, PCF11, PCMT1, PDAP1, PDCD2L, PDCD6IP, PDHA1, PDHB, PDLIM1, PDLIM5, PDLIM7, PELO, PFKM, PGAM5, PGRMC1, PHB1, PHB2, PHC1, PHC2, PHF14, PHF2, PHF3, PHF6, PHGDH, PICALM, PINX1, PKM, PKN2, PKN3, PKP2, PKP4, PLAA, PLEC, PLEKHA5, PLK1, PLRG1, PLS3, PML, PMS1, PNISR, PNN, POGZ, POLDIP2, POLDIP3, POLR1E, POLR2B, PPHLN1, PPIL2, PPIL4, PPM1G, PPME1, PPP1CA, PPP1CB, PPP1R10, PPP1R13L, PPP1R8, PPP2R1A, PPP2R2A, PPP6R3, PPWD1, PQBP1, PRC1, PRCC, PRDX1, PRDX4, PRKDC, PRKRA, PRMT5, PRPF19, PRPF3, PRPF31, PRPF4, PRPF40A, PRPF6, PRPS1, PRRC2A, PRRC2B, PRRC2C, PSIP1, PSMA4, PSME3, PSPC1, PTBP1, PTBP2, PTCD3, PTPN1, PTPN11, PUF60, PUM1, QKI, QRICH1, RAB11FIP1, RACGAP1, RACK1, RAD21, RAD50, RADX, RAE1, RAI1, RALY, RAN, RANBP2, RANBP3, RANGAP1, RARS1, RAVER1, RBBP4, RBBP6, RBBP7, RBM10, RBM12, RBM12B, RBM14, RBM15, RBM15B, RBM17, RBM19, RBM22, RBM25, RBM26, RBM27, RBM28, RBM33, RBM39, RBM4, RBM41, RBM45, RBM4B, RBM5, RBM6, RBMS1, RBMX, RBMX2, RBPJ, RC3H1, RCC1, RCC2, RECQL, REXO4, RFC1, RFC2, RFC3, RFC4, RFC5, RFX5, RHOT1, RHOT2, RIF1, RING1, RNF113A, RNF169, RNF2, RNF214, RNH1, RNMT, RNPC3, RPA1, RPA2, RPAP3, RPL10, RPL10A, RPL11, RPL13, RPL14, RPL18, RPL18A, RPL21, RPL24, RPL27A, RPL5, RPL7A, RPL8, RPN1, RPN2, RPRD1A, RPRD2, RPS11, RPS14, RPS18, RPS2, RPS20, RPS24, RPS25, RPS3, RPS3A, RPS4X, RPS6, RPS6KA1, RPS6KB1, RPS8, RPSA, RRBP1, RRP1, RRP15, RRP1B, RRP7A, RRP8, RSBN1, RSRC2, RTCB, RTF1, RTRAF, RUVBL1, RUVBL2, RXRA, SAFB, SAFB2, SAMHD1, SAP130, SARNP, SART1, SART3, SATB1, SATB2, SAV1, SBNO1, SCAF1, SCAF11, SCAF4, SCAF8, SCML2, SCNM1, SCRIB, SCYL1, SDCBP, SDE2, SDHA, SEC16A, SEC23B, SEC24B, SEC31A, SENP1, SERBP1, SETD2, SF1, SF3A1, SF3A3, SF3B1, SF3B2, SF3B3, SFPQ, SFSWAP, SFXN1, SH3GL1, SHMT2, SIN3A, SKA1, SLC25A1, SLC25A10, SLC25A11, SLC25A12, SLC25A13, SLC25A24, SLC25A5, SLC25A6, SLC3A2, SLC4A1AP, SLK, SLTM, SLU7, SMAP1, SMARCA1, SMARCA2, SMARCA4, SMARCA5, SMARCB1, SMARCC1, SMARCC2, SMARCD1, SMARCD3, SMARCE1, SMC1A, SMC2, SMC3, SMC4, SMC6, SMCHD1, SMNDC1, SMU1, SNAP29, SNIP1, SNRNP70, SNRPA1, SNW1, SNX1, SNX2, SNX9, SON, SP1, SPAG9, SPART, SPAST, SPEG, SPEN, SPOUT1, SPTAN1, SPTBN1, SPTBN2, SPTY2D1, SRBD1, SRFBP1, SRP68, SRPRB, SRRM2, SRRT, SRSF5, SRSF9, SSRP1, STAMBP, STAT1, STAU1, STAU2, STEEP1, STIM1, STIP1, STRAP, STRBP, SUCLA2, SUGP1, SUGP2, SUGT1, SUPT16H, SUPT5H, SUPT6H, SUPV3L1, SWAP70, SYMPK, SYNCRIP, TAF15, TAF4, TAF5, TAGLN2, TALDO1, TARDBP, TARS1, TASOR, TASOR2, TATDN2, TBCA, TBL3, TCEA1, TCERG1, TCF20, TCHP, TCOF1, TCP1, TDP2, TDRD3, TDRKH, TES, TFCP2, TFG, TFIP11, THOC1, THOC5, THOC6, THRAP3, TIAL1, TIMM44, TIMM50, TIPRL, TJP1, TJP2, TKT, TLN1, TMEM209, TMPO, TNIK, TNPO1, TNRC6A, TNRC6B, TOE1, TOP1, TOP2A, TOP2B, TOP3B, TOPBP1, TOR1AIP1, TOX4, TP53, TPI1, TPP1, TPX2, TRAP1, TRIM24, TRIM25, TRIM27, TRIM28, TRIM33, TRIP12, TRIP4, TRIP6, TRMT10C, TRPS1, TSLIG3A, TSLIG3B, TTC4, TTF2, TUBB, TUBB4A, TUBB6, TUFM, TWF2, TWNK, U2AF2, U2SURP, UBA1, UBAP2, UBAP2L, UBFD1, UBLCP1, UBN2, UBP1, UBTF, UIMC1, UPF1, UPF3B, UQCRC1, UQCRC2, USF2, USO1, USP10, USP15, USP48, USP7, UTP14A, UTP15, UTP18, VAPB, VCL, VCP, VDAC1, VDAC2, VDAC3, VIM, VPS72, VRK1, WAPL, WBP11, WDHD1, WDR12, WDR18, WDR3, WDR33, WDR36, WDR43, WDR44, WDR46, WDR70, WDR75, WIZ, WRNIP1, WTAP, WWP2, XRCC1, XRCC5, XRCC6, XRN1, XRN2, YAP1, YBX1, YEATS2, YJU2, YME1L1, YTHDC1, YTHDC2, YTHDF1, YTHDF2, YTHDF3, YWHAQ, YWHAZ, YY1, ZBTB10, ZC3H11A, ZC3H14, ZC3H15, ZC3H18, ZC3H4, ZC3H6, ZC3HAV1, ZC3HC1, ZCCHC2, ZCCHC3, ZCCHC8, ZEB2, ZFR, ZGPAT, ZKSCAN4, ZMYND8, ZNF148, ZNF207, ZNF24, ZNF281, ZNF318, ZNF326, ZNF346, ZNF362, ZNF384, ZNF48, ZNF512B, ZNF598, ZNF622, ZNF629, ZNF638, ZNF768, ZNF787, ZNF830, ZNHIT6, ZRANB2, ZSCAN25, ZYX, ZZZ3
Column: 41467_2024_50218_MOESM8_ESM.xlsx-Sheet1-Gene_names

Paper: PMC11246488
